Paper: PMC13419182
Source: Rummagene, which extracts columns of genes from supplementary tables. Genes are given as human symbols even where the study used another organism, and not in the table's order.

Column: pone.0345843.s007.xlsx-TRiCet-GammaKO-Full-Unnamed_0
Genes (375): AP3D1, MGARP, TOP2B, HNRNPL, ATP6V0A1, ATP5PO, PPP2R1A, COPG1, FKRP, MATR3, SMC3, PSMD4, HNRNPF, CENPV, NFASC, COPA, PDCL3, BEND5, MPP2, PCLO, EIF3M, RAB3A, VAPA, EIF3F, CDCA3, HUWE1, ASAP3, GPX4, DCTN3, EIF3B, CTBP2, DOCK9, RBM25, PDCD5, WDTC1, SLC30A9, PSMD2, CDC5L, ACAA1, KRT85, MBD2, ROGDI, DDX46, CISD1, SPTBN1, PRPF31, STT3B, NCBP3, HTRA1, ARPC4, MTMR1, SP1, PPP1R3A, HNRNPC, SRSF1, STX3, UQCRC2, VAMP3, DDOST, KLC1, ADNP, GRK1, COX6C, RTN4, UQCR10, TRIM28, WDR31, HADHA, VDAC1, G3BP2, EEF1D, SNRPD2, FOXP2, U2SURP, PALS1, HELZ2, NUDT21, GALNS, RS1, CDC42BPB, GRIK4, AP1B1, GFAP, NPM1, MPZL1, SRSF4, PLRG1, CBX3, ZEB1, GPHN, RTN1, MT-CO2, QPCT, AGAP1, MCCC2, SF3A1, NOS2, DHX15, MMRN1, OTUD4, PDZD8, RBP2, BTK, PDE6A, ANXA2, TEP1, AP2S1, RASEF, MAP1B, SNRPA, SPECC1L, TRA2B, ARPC2, GTF2I, DDB1, NEFH, NKPD1, POLR2C, BIN1, STAG3, NXNL1, ROM1, CIRBP, CKAP4, FKBP8, MTCH1, SYN1, ACTN4, MTDH, CAP2, SPECC1, NOLC1, MORC3, RBMX, PA2G4, PAF1, POLR2A, PCSK4, CDC16, NOP56, SV2A, WDR7, PSPC1, RBM10, DKC1, NUAK1, DLG4, CCT6A, ACLY, FHOD3, MAP2, DCTN4, EIF3A, SCAF4, SAP18, PSMD3, RABL6, TTC7B, ALDOA, ARCN1, HDAC7, PRPH2, SCRN1, EIF3K, APOBEC3H, AP3B2, PSMD8, IGBP1, GEM, AP3M2, EIF3D, HSDL1, MPP4, SBF1, NF1, CCAR2, KIF5B, HNRNPU, TBCD, PCBP3, DDX1, AP2B1, PRPF19, PPP1R12A, CDC23, UBR5, MCCC1, SFPQ, TJP2, CRYAA, PRPS1, LIMA1, G3BP1, WDR47, UQCRC1, PCBP1, COPB2, SNRPD1, LRP4, CAPZB, EEF1G, NCAM1, RPN1, ROCK1, SF3B3, RPN2, DLG1, ABCB4, STX1B, EIF3H, EIF3L, GNAT1, ATP5ME, DMXL2, PRSS2, BTAF1, SMG7, TMOD2, BRSK1, HNRNPK, TEX15, NONO, PPP1CA, RGL2, C2, LMNB1, PSMD1, IDH3A, MSI2, CHERP, RBM14, TNPO1, AMPH, WDR48, HACD3, VDAC2, DCAF8, CMC1, UQCRB, HNRNPD, LIPC, WDR1, DOCK4, AP2A1, FXR1, TMTC2, GREB1, AP2A2, HMGN2, RTCB, DHX9, CRYAB, SPAG1, NEFL, PABPC1, SYT1, HELLS, MTM1, CSPP1, VDAC3, MZB1, EIF3G, CCAR1, GNB5, HELZ, LARP7, RNPS1, HMGN1, COPE, MAP4, MYO5B, DCTN5, EMC2, NSF, MYO5A, DCTN2, PLCD3, MEF2C, CHD4, TRA2A, TMTC1, MYH10, SDK1, SF3B1, TMA7, EIF3E, PTPRK, MECP2, SV2B, KCNU1, TIPRL, REXO1, TRAIP, ZFHX3, MYO6, RBM39, DCTN1, ANK2, GNAO1, SRSF7, AP2M1, HMGB1, PPM1N, PPM1B, DCAF1, UQCRQ, DCAF7, MAP7, PSMD7, SART3, MARK2, PSMD6, LRP1, SNRPD3, ADD2, RDH12, SUMO2, EEF1A1, POLR2B, ELAVL1, KIF5C, COPB1, EEF1B2, MTA2, EIF3C, SBK3, HNRNPM, SYNE1, MAP6, RBBP9, RBCK1, KNTC1, FRY, TMOD3, IPO8, HOMEZ, PLCB3, SRRM2, SRSF2, ADD1, DDX5, PURB, COPG2, TF, EIF3I, SRSF3, SCYL2, PURA, FLII, GAR1, ARPC3, ACTB, ELP1, BBS10, ANXA8, H2AZ2, DGKE, MRM2, CDS2, WIF1, PI4KA, XRCC6, LIN7C, LRP2, ADRM1, FHAD1, PSMD5, ILF2, RAD21, PKP4, HDAC1, H1-0, DDX17, KDM5D, MPDZ
